Paper: PMC3674929
Source: Rummagene, which extracts columns of genes from supplementary tables. Genes are given as human symbols even where the study used another organism, and not in the table's order.

Column: 2046-2530-2-7-S2.xlsx-SCGS_V1-Ensembl_ID
Caption: to the cilia community, we have made the SCGS publicly available (see Additional file **2**)  Additional file 2Excel spread sheet of the SYSCILIA gold standard version 1 (SCGSv1), listing 303 curated genes involved in ciliary biology and listing potential ciliary genes  Click here for file
Genes (296): PKD1 LZTFL1 RANBP1 DYNC2H1 KIF3C STK36 TEKT2 EVC2 IFT172 SNAP25 POC1A TTK HTT TUBE1 TTBK2 STIL DVL1 TTC21B IFT70A PLK1 MAPRE1 TTLL6 NUP214 BBS7 RP2 DCDC2 RSPH9 HSPA8 DNAAF3 RPGR RSPH4A GLI3 TOPORS KIF3B DNAH10 CEP97 PTPDC1 MKS1 WHRN TBC1D30 RSPH3 PAFAH1B1 SYNE2 GLI1 TUBA4A CNGB1 PTCH1 DNAI4 ODAD1 CCP110 RAB11FIP3 BBS9 IFT38 TRIM32 DRD5 DRC4 TTC8 GLIS2 NME5 JADE1 DNAH11 IFT27 STK38L CPAP AHI1 FOXJ1 LCA5 SPAG16 PACRG TMEM67 DNALI1 KIF3A RAB17 CTNNB1 TMEM231 ARL6 FLNA TULP1 RILPL1 MYO15A IFT25 RAB11A RPGRIP1L SPA17 DNAI1 DNAAF2 PKD1L1 NGFR RFX3 GSK3B TCTN1 TRIP11 PDZD7 EVC NUP93 NPHP3 TUBB2A DRD1 VDAC3 PDE6D SASS6 OFD1 CFAP418 CCDC28B HYLS1 NPHP4 TRAPPC10 RP1 CEP135 EXOC3 TTC29 EXOC6B TUBGCP3 WDR35 IFT81 CNGA2 MCHR1 PKHD1 MAL PCARE CBY1 AK7 TNPO1 NIN ADCY3 RILPL2 EFHC1 SPAG6 IFT57 DNAAF1 CFAP410 SHH IFT70B EXOC4 BBS2 DNAH5 BBS12 ORC1 KIF7 IFT54 INPP5E IFT52 NUP62 IFT140 RPGRIP1 IQCB1 DNAI2 CNGA4 TTLL3 CEP290 ROPN1L ULK4 TUBGCP6 ODF2 TEKT5 NME7 ZNF423 DNAAF19 NINL NME8 USH1G CEP250 TCTN3 NOTO TPPP2 ATXN10 DNAAF11 GLI2 PCM1 AK8 SPEF2 EXOC5 CEP83 RAB8A SLC47A2 SEPTIN7 HYDIN MYO7A SSNA1 STOML3 CEP131 NPHP1 ALMS1 USH1C IFT43 MKKS RAB23 EXOC6 ARL13B DPCD WDPCP TUBGCP4 SEPTIN2 CEP20 INVS DYNC2I1 BBS1 DRD2 CLDN2 INTU TMEM138 KIF17 MAK CC2D2A TUBA1A OCRL DRC1 SAXO6 DNAH6 GPR161 XPNPEP3 BBS5 VHL CRB3 CFAP100 STX3 CEP41 IFT20 RSPH1 CEP72 SPAG17 IFT122 KIF19 IFT74 NUP37 HAP1 TRAPPC9 FUZ DPYSL2 FBF1 NEK1 POMK DNAL1 CCDC40 NUP35 TUBGCP2 WDR19 TMEM216 CEP104 DNAAF5 TTC12 SUFU KIF27 PCDH15 IFT56 TRAPPC3 IFT80 DISC1 CEP89 NEK2 NEK8 NEK4 BBS4 IFT88 IFT22 ASAP1 FAM161A CEP164 HTR6 B9D2 DNAH2 ARL3 USH2A BBS10 DYNLT1 RTTN SPATA7 CROCC MNS1 PARD3 PIBF1 DNAAF4 RAN MLF1 DNAH1 TCTN2 TUBA1C TUBB2B TTLL9 ARF4 PARD6A TEKT4 RAB3IP C2CD3 B9D1 ADGRV1 TULP3 SNX10 SDCCAG8 SCLT1 PKD2 CDH23 KIF24 TMEM237 IFT46 SMO

Column: 2046-2530-2-7-S2.xlsx-SCGS_V1-Gene_Name
Genes (299): KIF3C POMK STIL MCHR1 NME8 FLNA CBY1 DISC1 PKD2 RTTN MAPRE1 TUBB3 TUBB2B NUP62 VDAC3 IQCB1 STK36 BBS9 KIF19 CCDC28B TUBB2A DRD2 XPNPEP3 CDH23 TTLL9 KIF7 CROCC TCTN2 EVC2 SPEF2 MLF1 SEPTIN7 CFAP100 TEKT5 DNAAF4 TMEM231 CEP72 NEK8 GPR161 CC2D2A TCTN1 RAB17 WDR19 EXOC3 BBS10 PTCH1 NEK4 TRAPPC3 DPYSL2 TRIM32 CEP104 BBS5 TRAPPC10 DNAAF11 DYNLT1 PARD6A DNAH5 CFAP418 CRB3 GLI2 TEKT4 HTT DRC1 WDR35 DCDC2 IFT74 NGFR NUP93 TEKT2 GLI3 SYNE2 DRD5 MYO15A PDZD7 STOML3 SPA17 PCM1 OFD1 TUBGCP2 ROPN1L ATXN10 IFT140 GSK3B TMEM237 NUP214 SNAP25 RSPH3 TTC21B MNS1 IFT43 DNAI1 CCDC40 AK7 ASAP1 TTK PAFAH1B1 IFT57 NME5 NINL PLK1 MYO7A RAB3IP LZTFL1 KIF27 SCLT1 NUP37 CTNNB1 NPHP1 ARL3 TULP1 B9D1 HTR6 DNAH10 DPCD BBS2 KIF17 HYLS1 IFT22 ARL6 SPAG6 RFX3 PKHD1 TUBGCP5 DRD1 IFT54 OCRL USH1G TUBGCP6 PCARE DNAH1 SSTR3 DVL1 MKKS SUFU CCP110 DNAH6 TBC1D7 BBS7 TTC12 IFT88 TUBGCP3 INVS IFT27 USH2A RAB11FIP3 MKS1 NPHP3 IFT81 CEP250 DNAH11 EXOC6 CEP164 PACRG PIBF1 TULP3 DNAAF2 DNALI1 TBC1D30 DNAAF19 RSPH9 SAXO6 CFAP410 CLDN2 DYNC2I1 IFT122 TUBA4A BBS1 NEK2 HNF1B POC1A CEP135 PARD3 FBF1 KIF3A TNPO1 LCA5 TUBA1C TRAPPC9 CNGB1 EXOC5 TMEM67 CEP41 HSPA8 IFT56 TMEM216 MAL B9D2 FOXJ1 TUBGCP4 IFT70A AHI1 RSPH4A TRIP11 PKD1L1 JADE1 WHRN SHH VHL ODF2 CNGA4 ALMS1 IFT38 DNAL1 TTLL3 RPGRIP1 CEP83 TCTN3 RPGR ADCY3 KIF3B CEP290 TUBA1A SPAG17 TTBK2 DNAI2 SASS6 DNAAF3 RAN SPATA7 TMEM138 IFT172 PTPDC1 IFT52 INTU KIF24 RAB8A ADGRV1 STK38L STX3 SSNA1 MAK C2CD3 TTLL6 EFHC1 ARF4 DYNC2H1 TPPP2 ODAD1 SLC47A2 NUP35 RPGRIP1L NOTO PKD1 DNAH2 FUZ WDPCP PDE6D NIN RAB11A IFT20 ORC1 USH1C CNGA2 CEP97 DRC4 TUBE1 RSPH1 GLI1 CEP20 DNAAF5 RILPL2 CCDC39 PCDH15 FAM161A TTC29 CEP89 BBS12 SMO ULK4 ZNF423 NME7 HAP1 AK8 HYDIN INPP5E NPHP4 TTC8 IFT46 RP2 ARL13B EXOC4 SDCCAG8 SNX10 EXOC6B RANBP1 NEK1 DNAI4 IFT80 GLIS2 EVC BBS4 RILPL1 TOPORS RP1 RAB23 IFT25 DNAAF1 SPAG16 CPAP

Column: 2046-2530-2-7-S2.xlsx-Potential_Ciliary_Genes-Ensembl_ID
Genes (408): UQCRFS1 XPO1 CFAP263 DCTN1 CCDC61 LRRC23 ZMYND12 CNRIP1 CUL1 NUDC PPIL6 STIP1 PDE4B AQP5 RAB21 MYCBP ELAPOR1 IMMT CRNKL1 PLCE1 KRI1 SLC27A2 CYP2F1 DRC8 ORC2 PAM CSE1L CDK11A SLC2A13 KIFAP3 RACGAP1 KIF23 ATP2A3 BIRC5 CCDC181 CFAP74 GPX4 SNRNP200 GOLGA2 ANLN ODAD3 SLC12A2 CFAP47 ODAD4 ATP6V1B1 FOXP1 CFAP43 SGPL1 SEC63 TM9SF3 PPP4C PRSS16 KIF11 HACD3 RPS13 PAXIP1 PSMC2 MRPL4 ERICH3 RSPH14 HPD NRXN1 KIF9 MYEF2 ATP5F1A RANGAP1 ALCAM PROM1 EEF2 TMEM43 ENKD1 YWHAE AFG3L2 PHB1 UGP2 USP21 CCT2 CCDC18 ATP6V0D1 SLC75A1 CLPX RPL10A TXNDC9 GSN VAPB MOGS DNAAF6 KATNAL2 UBA52 PDHB MAPK15 CP FAAH RUVBL2 MORN3 MMAB VMO1 LCP1 CFAP77 C1orf53 ETFA CIMAP1A LCLAT1 ENKUR CAPSL PGD G6PD LAP3 SMPD2 CLRN1 CFAP299 CFAP65 ANKRD42 PARG TSPAN8 LRGUK UBA1 GLUL DYDC1 GOSR2 NHERF1 BBOF1 CFAP57 IQUB ANK3 ASNS C7orf57 SLCO4C1 NT5C2 PNKP CEP78 CSNK2A1 SPTBN5 RPS7 CTSZ DMAC2L TRIT1 PSKH1 CHD7 PIGK DYNC2LI1 CFAP69 SPATA4 CFAP45 CFAP96 SLC25A10 IQCH NUP98 KPNB1 GLG1 RUSF1 NUP85 CDK1 LRRC20 HSP90AA1 SELENBP1 ODAD2 USP14 BKGD CFAP44 CFAP251 CAPZB MPC2 PARP2 EBNA1BP2 PNPLA4 RUVBL1 ZFP36L1 NDUFA10 PPP1R9A CYB5D1 RRP12 VCL EFHB DNAJC12 CDK20 POC5 ERICH5 HSPA9 PRIM2 PDIA3 CRYL1 KARS1 MACROH2A1 CFAP119 QRSL1 CEP63 TOGARAM1 APMAP DCXR RFC4 POLR3B RPS14 FEZ1 EPHX1 HADHA DLEC1 RAB18 CCDC146 DRC9 SPEF1 ASPM ECPAS PYCR3 CDC5L CCT5 RPL27 SKP1 DPY30 MECR CUL2 CHD4 NAPG LIN54 MORN2 LZIC GOLGA5 GMPPB KIF2A DNAI3 HSPD1 RARS1 CTNND1 SARS1 PRDX3 MCRS1 ANPEP TSC1 HSP90B1 RAB1B GARS1 CES1 EEF1B2 ANXA11 FAHD1 TMED7 UQCRC2 CYP4B1 CD55 DYDC2 NUF2 ECHS1 LRP2 PSMD1 DRC7 TMT1A SLC12A8 WDR3 RPL35 RACK1 HSPA5 POR BPIFA1 TACC2 PSMA6 CFAP70 DBT NUTF2 RIIAD1 ADH5 MAPKAPK5 ACTR1A EMC3 AK2 CFAP58 RTN4 FAM81B GCDH CFAP91 TXNL1 CCDC180 TRANK1 RABL2B RABL2A OSCP1 MITD1 PHYHD1 CHD5 UGDH TBX1 NDUFS1 BARD1 SLC25A3 SUCLG1 RPS19 ERP44 TMEM17 MYO6 PRKN SPATC1 ASPH NDC80 TTF2 TUBB4B ASRGL1 PPM1L CCDC63 SRSF7 MORN5 SCCPDH TEKT3 SPATA17 CFAP126 CBS UBC TMX2 EIF2S1 DRC11 TBC1D31 ACADSB CLIC6 PTGES3 GNB1L TF CKAP5 TEX9 SELENOT DRC12 DYNLT2B HSD17B4 DARS1 COMTD1 FTSJ3 ABCG2 SPTAN1 AMT ENDOU ATG12 LMAN1 ARIH2 PPP4R4 EFCAB10 ACADM MAD2L1 CNOT1 ACAT1 LRRC34 TMEM177 U2SURP TEKT1 ALDH1A1 AK1 RRAS DYNC1H1 GPD2 HADH CRYAB SPTLC1 PPP1CA AK5 SYNE1 CPD CCDC68 DRC5 ACOT9 CFAP161 STPG2 CFAP52 LRRK1 CPLANE1 DNAI7 ABCA13 PPP1CC CABCOCO1 SPATA6 RPL12 CAD PTPRQ SCYL1 CNOT3 SMC3 FMO5 BLOC1S2 CCT3 VPS35 CD36 HSD17B12 LPP NUP107 PSMD2 CLGN WDR1 DPH2 CFAP20 GUK1 CFAP61 GSTP1 RPS9 RER1 DRC2 WDR48 LRRC59 MLEC GNAL GGT7 USP19 TSFM ATR P4HB NASP DRC3 ERGIC1 MED31 SPMIP6 SUSD2 MED29 LRRC72 TCF4

Column: 2046-2530-2-7-S2.xlsx-Potential_Ciliary_Genes-gene_symbol
Genes (409): BPIFA1 HSP90AA1 CFAP206 LCP1 BARD1 MACROH2A1 POR PDHB RAB1B GSTP1 DYNLT2B PTPRQ SLC2A13 ATP2A3 CPLANE1 TRIT1 TRANK1 DPH2 PPM1L PPIL6 CNOT3 CCT2 MLEC CCDC61 CABCOCO1 RAB18 DRC7 CLGN SLC75A1 MED31 CHD7 KIFAP3 CFAP69 SLC25A3 RARS1 BIRC5 PPP1CC GOLGA5 PAXIP1 ACADSB MECR CLRN1 NDC80 CYP2F1 RFC4 MORN2 CDK11A CYB5D1 SKP1 SCCPDH CLIC6 TMT1A SPTLC1 CFAP47 PRKN ATG12 TSC1 NHERF1 CIMAP1A WDR3 SPMIP6 ACAT1 CRYAB RUSF1 PIGK DMAC2L KATNAL2 MAPK15 PSKH1 PRIM2 RPS14 CEP78 GLG1 CCDC146 RIIAD1 SUSD2 CFAP20 RUVBL1 C1orf53 COMTD1 GPX4 DRC12 CDC5L TUBB4B KIF11 ATP6V1B1 NUP85 CUL1 RANGAP1 PROM1 CFAP126 HADHA ALCAM PPP4C CCDC18 KRI1 ADH5 EBNA1BP2 MMAB ASRGL1 APMAP TEKT3 UGDH CFAP61 GGT7 EFCAB10 MYCBP C7orf57 DNAI7 PGD CFAP299 CFAP91 TBC1D31 NUF2 CFAP45 GUK1 PSMD1 SYNE1 CFAP161 LIN54 TMEM43 NASP TEX9 OSCP1 PSMC2 RPS13 RABL2B LZIC EEF2 TMX2 CCDC63 TBCE AK5 CFAP70 IQUB RPL12 EFHB CRNKL1 RTN4 PRSS16 CFAP43 MED29 FMO5 KARS1 PHB1 G6PD CTSZ CCDC180 CEP63 TSPAN8 TTF2 FEZ1 DNAI3 FAM81B ERICH5 DRC8 RACGAP1 DYDC2 TF NUP107 MAPKAPK5 DLEC1 ANXA11 ATP5F1A BLOC1S2 DRC9 AQP5 RPS7 NOTCH4 ABCG2 RAB21 CFAP65 GSN ODAD2 FAAH CFAP52 SPATA4 ACADM ENKUR CFAP58 LPP HSD17B12 DRC3 CLPX DARS1 MORN5 TOGARAM1 P4HB SPTBN5 AFG3L2 ELAPOR1 CD36 SPATA17 SCYL1 VAPB NDUFS1 TACC2 ANLN CHD4 SMC3 GCDH CNRIP1 UQCRC2 GOLGA2 ASNS MITD1 XPO1 UBA52 PNPLA4 MCRS1 U2SURP ECHS1 ANPEP KIF2A RRP12 PPP4R4 CFAP263 RPL10A GNB1L USP19 HSD17B4 SLC25A10 CFAP96 DRC5 GPD2 ATP6V0D1 ORC2 SGPL1 HADH PARG SPATC1 TXNDC9 RPL35 NDUFA10 AK2 ANK3 SEC63 SLC12A2 RPS9 POC5 EIF2S1 CFAP251 PPP1R9A DRC11 USP14 CCT3 UGP2 PLCE1 HSPD1 LMAN1 CFAP77 IQCH CDK20 LRRK1 HSP90B1 RUVBL2 LRRC20 VMO1 KIF9 LRGUK CFAP74 RER1 CTNND1 CAD PNKP LAP3 ABCA13 NUTF2 UBC GLUL CHD5 SNRNP200 PYCR3 CFAP44 ASPM NT5C2 CAPSL WDR1 DCXR CISD3 MYEF2 PAM ASPH PSMD2 BBOF1 SRSF7 ACOT9 SPATA6 MRPL4 ALDH1A1 DNAJC12 SMPD2 HSPA5 SPEF1 FAHD1 NRXN1 TMED7 RPS19 MYO6 ENKD1 CYP4B1 ECPAS FOXP1 SEC22B TCF4 ARIH2 DBT CBS NUP98 TMEM17 PDE4B SLC27A2 RSPH14 STIP1 NUDC IMMT SLC12A8 GNAL LRP2 CFAP119 ODAD3 ERGIC1 HPD EEF1B2 TMEM177 DNAAF6 KIF23 ACTR1A UBA1 PPP1CA SLCO4C1 TSFM GMPPB PSMA6 CFAP57 MOGS ZMYND12 CCDC68 CKAP5 PHYHD1 CCT5 ZFP36L1 DYNC2LI1 LRRC34 HACD3 VCL CES1 ANKRD42 LRRC72 UQCRFS1 AK1 RACK1 DRC2 ETFA CSNK2A1 POLR3B CD55 CNOT1 DYNC1H1 KPNB1 PARP2 ERICH3 EMC3 LCLAT1 CDK1 NAPG TBX1 LRRC23 CPD ATR LRRC59 BKGD MAD2L1 CUL2 VPS35 PDIA3 TXNL1 CSE1L DYDC1 WDR48 ERP44 RABL2A CRYL1 TM9SF3 AMT YWHAE FTSJ3 USP21 PRDX3 DCTN1 TEKT1 CP CCDC181 CAPZB DPY30 SUCLG1 PTGES3 MORN3 RRAS SELENBP1 SPTAN1 HSPA9 EPHX1 MPC2 ENDOU QRSL1 RPL27 GOSR2 STPG2
